Paper: PMC12095623
Source: Rummagene, which extracts columns of genes from supplementary tables. Genes are given as human symbols even where the study used another organism, and not in the table's order.

Column: 41467_2025_59491_MOESM1_ESM.pdf-3-TGFB2
Genes (5): EMP3, LTBP1, TGFB1, TGFBR2, THBS1

Column: 41467_2025_59491_MOESM1_ESM.pdf-10-High
Genes (5): CDH2, FLT1, PDGFRA, PITX2, VIM
